Gene lists read by software from the paper's tables and supplementary files (Rummagene). Names were converted to human gene symbols, whatever the organism studied; row order is not kept.

Genes (19): ABCB1, ANPEP, BCL2, CASP3, CSNK2B, IL1B, KDR, NFKB1, NOS2, PIK3R1, PIM1, PKN2, PRKCA, RELA, RPS6KA1, RXRA, STK3, TNF, XDH
Column: fphar-16-1586829.nxml-TABLE_1-Gene

Paper: PMC12137240
